Paper: PMC5029704
Source: Rummagene, which extracts columns of genes from supplementary tables. Genes are given as human symbols even where the study used another organism, and not in the table's order.

Column: oncotarget-07-24326-s004.xlsx-Blad1-Gene
Genes (702): SPATA31E1 CELSR2 TRIM3 SBF2 COL4A5 LCE6A PIK3CA SMG1 SRRM4 DRD1 NLGN4Y ZNF286A CPED1 TFAP2D MAP2K1 DHX34 DNAH2 ARHGAP26 DLGAP3 SLC22A8 SLC22A6 SENP2 GRM6 CCDC73 EEF2K SCPEP1 MTMR14 KLF6 PI4KA SDR39U1 CLEC16A C4BPB SCCPDH EIF4A1 CD68 ZBTB8B GATB CHAF1B TNRC6C RPL23A CRACDL WDR89 CLCA1 RABEP2 ADCYAP1R1 MTPAP TATDN2 NALF2 LYZL2 TUBAL3 PIEZO2 DMPK OR52N1 TENT4A LILRA6 CDK7 TNXB AQP7 DDX18 CACNG3 CELF5 CDHR4 SCFD2 ANKRD36 PLCL1 DNHD1 ARHGAP6 GLRB PRB4 FAM184B FBN1 C7 TDRD1 B3GAT2 SPATA3 RP1L1 ALDH3B1 ITIH2 CCDC15 PLEK GIGYF2 WDR59 SEMA3E ADPRH ACAD11 KALRN HS6ST1 ABCA13 FAM167B ANKRD24 KIF4B ACAP1 LRP4 RFC1 OR2D2 PCLO USP32 EIF5A GPN2 DLGAP2 ZNHIT2 EVC SYT6 COL11A1 APCS KCNN2 KDM3A SLC4A9 ADGRG1 NRG2 TTBK1 PGR TLCD1 ANTXR1 PLCB2 ALDH1B1 DOC2A HERC2 WWP2 SCN8A THBS4 KNL1 ARAP1 IQUB HIVEP3 TRIM45 KIF1A SYT15 FAM47A SPTA1 PARD3 ATP6V0A1 CRYBG2 PKD2L1 EFCAB5 GPRIN1 PRCC TPM3 DBN1 HRG SETX IGSF3 ZNF285 DYNC2H1 HNF4G USP22 KCNT2 TGFB3 IRX6 NR4A2 DMD CLCN2 PITPNM1 FBXO25 ADGRL2 DYRK3 DPY19L3 CEP170 UBXN11 GABRD DOCK10 ZNF460 KCNB2 MCRS1 KLHL22 AJM1 ANKRD60 CDH23 SOX30 FBLN2 NUP93 HACE1 VSIG4 TCERG1L PML ZNF860 ZNF219 KLHL33 EPPK1 LMCD1 DCAF12L1 USP7 GATA6 MACC1 SI SCN3B ZBED5 FAM47C SLTM LANCL2 HSPA4L SEMA6C SLC25A5 PCNX2 KRT19 CNGB3 NMT1 CACNA1B ZNF165 ALDH1L2 ZNF431 SMARCC1 SEMA5B PRICKLE3 CABP4 NELL2 KCTD13 STX2 TBC1D32 MYO18B ALMS1 CYTIP NOC2L GOLGA6L2 HCN3 HLA-A NEIL1 SPPL2C GRIK3 DCLRE1A LIPT1 ACHE STARD9 EDDM3B AFF1 SECISBP2L MAP3K11 STK32A TTN MAST3 MAP4 SIRT6 TOP6BL RGS9 MYH6 NBPF10 FNDC3B GARNL3 GRID2 CSF2RA MXRA5 MKX CHD7 CCDC78 VPS13B SMYD3 AGRN ZFP36 SMARCAL1 KCNH7 FBN2 SPMAP2 CACNB1 TSNAXIP1 RFPL3 CHST6 SLC10A2 PIP5K1A AMY1C CCT4 SV2C DACT2 RYBP WIPI2 OBSCN TRAK2 OGFOD3 KLHDC7A KCTD16 ANOS1 PHF12 ORC1 OR5H1 DNAH1 HUWE1 OR4A47 FSCB RNF128 ZFHX4 CSMD2 CS CD82 HECA LRTM3 ABHD16B SCN11A TECPR2 PGP TRMT61A UGT8 HDLBP MYH14 MRPS10 NES CBL OTOP2 SLC13A1 CPXCR1 ATP10A HEPACAM2 JAK1 PIGQ CNTNAP4 TRIOBP NKX2-6 TRUB2 MGRN1 HLA-DRB5 CC2D2B PIK3C2G CHRNA4 USP36 CLIP2 GXYLT1 PSTPIP1 CHRDL2 NPBWR1 GLIS3 THAP12 PCDH11X DHX58 PIK3R5 BRINP3 SKI IQGAP1 NACA FNDC1 PLA2G6 EIF2B3 CPA1 LRG1 PRPF8 IGSF21 SNX29 SLCO6A1 KIAA0753 ABCA5 CYP2D6 NOTCH3 RIMBP2 CDH7 FRMPD1 LRP1B MPLKIP PSAP CD274 DISP3 TOP2A PDE4DIP PDE11A PLXNC1 FAM110B OR10H2 GLRA3 IL18R1 KIAA1614 SFI1 BCKDHB TPSAB1 TUT7 ANK3 RNF144A PPP2R2B WDR12 KCTD1 TEKTL1 ADAMTS12 TASOR WDR25 NIBAN1 WDFY4 RMI1 UNC80 TRIM43B RXRG CAAP1 ZNF280C HSD3B1 SPTSSA ASH1L CACNA1A PABPC1L MYO3A USF3 ZNF205 WDR7 BCL2L11 PIGN DGKB HEATR5A LBR RPP40 IGLON5 GRB10 ABCC2 TBX20 ARHGEF10 NPC1L1 GOLGB1 DSPP MYH4 PRIMPOL MICAL3 ZBTB10 RBMX CEP290 WDR54 EHMT2 MAGEB18 TET1 MALT1 POT1 ABLIM1 NCOR2 MYT1L IFRD2 NCK2 ITGB1 CNTNAP3B RTKN2 MGAT3 KCNK9 CRB1 LCT PTEN MMRN2 ATXN1 BRD8 PGBDF ERCC6L2 CDK5RAP2 MAGEB10 ARHGAP32 H2AZ1 ATP1B4 PLXNB2 DTNA MARS2 FLI1 SLC7A1 ESYT2 SSC5D DNER SENP7 RANBP2 MUC19 RBBP8NL SCYL3 C11orf16 ZNF729 PTPRC GRIN2C UNC13A CEACAM4 ZFYVE16 JMJD1C SLC25A22 CACNA1I SPATS2L NRK CDHR2 CAPN13 PNPLA6 PKP1 PCP2 MPDZ CDC42 OR5W2 GPR32 NME8 BCAR1 FAM20C ATP6V0A2 PLAA ZNF655 CMYA5 TIGD6 TOP3B C1orf167 GRM5 PCDHB9 MUC4 CNGA2 NCR1 PRRT3 NRSN1 LATS1 DOCK3 ZFC3H1 SLC8A1 RNF113A ZNF609 AMZ1 TBC1D3B SLC2A13 NTN1 KDM6A FAT1 SOX8 TP53 PXN RUFY3 ALPK1 TGM2 ZNF624 ATP6V1B2 ROCK2 COL5A3 WDR75 CYP4B1 HEATR5B SKIC2 CIT TLN1 DENND5A OR2B11 ALDH3A2 KIF19 AFG2A PLEKHA6 VWDE TAF15 CHN1 EFNA1 GCFC2 LAMA4 SLC13A2 ZNF534 MYH13 CLSTN1 ALDH1L1 PKHD1 FBXO40 SDC3 SEMA7A SMG5 COL4A2 CPS1 LRRC43 PRDM8 SMC3 OR2M3 SBK3 SPRR2D SFMBT2 ANHX TNK2 OR6C68 SMIM23 HELZ CHP2 RNF212 SPATA31C2 ANKS1B ATP2A1 PSG2 SYP NAT10 CUX1 RAD54L2 TSHR RBM33 BCL2L12 GPR157 KIF22 ZNF175 MIOS AIPL1 SV2B PADI4 CFAP58 POLR1A IRS2 SORCS1 COL6A5 PPFIBP1 COL1A2 UPK2 GRIN2A UBR4 GTF3C4 CR2 NEFH ASXL3 SSRP1 ZNF814 USP42 WTAP PDE3A ZZZ3 OR8H2 BCLAF1 LILRA3 CHD5 HAUS7 KCNN3 GREB1L PLCE1 TRIM63 UTRN RASSF2 CRB2 LPAR5 LTBP4 RFX4 NLRP5 NEMF ABCC1 SH2D3C NR4A1 SDF2L1 SIPA1L2 TPTE CNGA3 SETD1B DET1 RNF19A NHERF2 RETREG3 PDE4D CSDE1 PPT1 MZF1 NUP210L CASKIN2 APOB GBGT1 LPIN1 ABCG1 COL15A1 EPS8L2 CDC27 BZW1 XPO6 OR8J3 DBP OLFM3 SLC3A2 ARHGEF11 ZNF365 CYP2U1 ADRA2B RASGRF1 TROAP BTD OR9A4 MUC16 E4F1 SLC7A10 BAIAP2L2 RYR1 BMS1 ANKFY1 LOXHD1 ZNF529 RAP1A SPRR3 KMT2C CYP21A2 ENG AOAH UNG AGAP2 COPS6 SPOP CAMSAP3 LGR5 ST8SIA4 ORC3 SULF1 SCN7A AZI2 UBALD2 DNAH9 ITM2C EPB41L4B TGM5 NSG2 SNX20 POM121L2 MUC3A CENPF DNAH8 DPP10 ARC RYK SPAG9 ACACA IL9R ADAM30 RYR3 FNBP1L MMP16 PDCD6IP MYOM1 CHADL FSAF1 DUOX2 CSPG4 SRCAP TRIL MAP1B

Column: oncotarget-07-24326-s006.xlsx-Sheet1-Genes_that_are_downregulated_in_low_TET1_compared_to_high_TET1
Genes (354): RALGAPA2 ZMAT1 ILF2 SLC25A36 ANKRD36B PPP1CB CAPRIN1 APOOL ODC1 RPS21 NFAT5 SEC24B LUC7L2 PAIP2 SECISBP2L PJA2 SSR3 CTAGE9 SLC44A4 TC2N SUPT7L H2AC6 BTF3L4 GSK3B AK2 CDC73 LUC7L3 PUM2 TUT7 NR4A2 SMARCA1 NFIB PPP3CA GUCY1A1 TIA1 FOXJ3 SERINC3 RBM6 SAT1 SFPQ TMPRSS2 DHCR24 ZNG1B BMPR1B ZCRB1 ARGLU1 TOP2B CCNL1 SLC25A27 LSM14A NF1 KLF3 PDLIM5 USO1 EHF DICER1 XRN1 ZBTB20 NBPF15 TARDBP DDI2 ADNP ATXN2 NBPF12 CD46 DDX6 ARRDC3 CREB1 MKLN1 ELP2 C9orf152 DCAF6 SMCHD1 ANKRD10 ABCC4 MCCC2 MON2 MYSM1 GOLGA4 LAPTM4A RGPD6 GNAQ MYO6 H2AZ2 EP300 SPDYE3 EEF2 SERINC5 MPDZ MGST2 UBQLN1 DMXL1 SEC11C AGAP5 PRKD1 USP34 KIF27 RAB3B EIF3A CCAR1 TM9SF2 C5orf24 PRP4K DNM1L TTC3 CSDE1 RPN2 MRTFB DENND4C MSL2 TXNIP ARL17A RAB4A EIF2S2 GPHRB FNBP4 PLPP1 SOS2 GOLGA8A CTNNB1 ATP6V1G1 MIA3 ANKIB1 MLLT10 RABEP1 ANXA5 MBOAT2 APOD LRRC37A2 HNRNPC ACACA CPNE4 TUG1 FBXO11 THOC2 EIF3CL CHMP5 MAPK1IP1L DHX36 DAD1 MALT1 CDH1 PAK1IP1 CSNK1A1 HNRNPA3 TRIP11 AMD1 ELAPOR1 SCAMP1 BIRC6 MED13 RALGAPA1 EIF4EBP2 PRDX3 RPL15 CACNA1D YME1L1 GPBP1L1 RASA1 GPBP1 PKN2 LRBA HOXA11 ZC3H11B RNF138 SLC30A4 CD302 HNRNPR MDM4 SMN2 TOMM20 KLK2 ATP8A1 AFDN NUFIP2 GOLGB1 YTHDC1 RBBP6 SESN3 TTC17 RBBP4 NKTR CPLANE1 FLNB GCC2 ANKRD36 TENT2 RAB27B OGA SMURF2 UQCRC2 PDE9A GNPNAT1 NT5C2 RPS4X NEO1 POM121C C6orf62 WSB1 PTPN13 SH3RF1 VPS54 EIF2A TTC6 KPNA4 NCBP1 ITCH LRRC37A STEAP2 NKX3-1 KIF5B TMEM184C CNOT4 GLRX3 LONP2 LAMP2 NOP10 RGPD2 STEAP4 LIFR SETD2 SLAIN2 TXNDC16 TRA2A STEAP1 TJP1 AKT3 KHDC4 NEDD4L TOMM6 HIPK2 BNIP3 PLXNB2 CSE1L PHC3 DUSP1 NBPF9 SON BMS1 COX16 BAZ2B FAM168B KDELR1 EIF3L MAPRE1 TMSB15A GALNT7 PIK3C2A RBM39 FUBP1 DHX32 ELOVL5 TP53INP1 LRRC37A3 TBL1XR1 THAP12 ACSL3 SRRM2 GRHL2 ST13 KCTD3 AKAP9 CTDSP2 ATP2C1 SETD5 CENPN BRAF SLK HIGD1A FOXP1 ANKRD17 CLTC THUMPD3 ATP11B GOLGA5 ZMYM2 TSPAN1 XPO1 CHD6 ZMYND11 YY1AP1 BKGD METTL3 RO60 TSC22D1 PRELID3B PAK2 SERBP1 ZFC3H1 H2BC5 CPSF6 CLK1 SFT2D2 NRIP1 SLC38A11 WWP1 SLC38A2 AGAP6 SF3B1 TBX3 RARS2 ZFR TNPO1 ATP5PB SCARB2 NBPF10 SUZ12 ARF4 PAPOLA GLUD1 RPLP1 LARS1 SLC2A12 GOLGA8B SLC4A4 CALM2 SPG11 TM9SF3 CCNG1 TRPM8 TCEA3 SENP6 RPRD2 PMPCB HELZ UBE2J1 GLO1 PRUNE2 PCF11 HIVEP1 OGT ZFP62 TAF9B HBP1 TMEFF2 BRD2 SLC35F5 CNOT1 DCAF16 SLC39A6 PI15 COX8A NHLRC2 ATXN10 DSP AGAP4 FAM135A SETX AGFG1 VPS13B VPS13A UTRN TRPS1 RNF103
